Paper: PMC7981264 (part 4 of 6)
Source: Rummagene, which extracts columns of genes from supplementary tables. Genes are given as human symbols even where the study used another organism, and not in the table's order.

Column: NIHMS1666748-supplement-1666748_Supp_Data6.xlsx-UCEC_grade-Unnamed_2
Caption: level of p<0.01 (Pearson’s, Fig. 1a and Fig. S1 and S2 and Supplementary Data 2-**6**)
Genes (659): AAMP, ABCA7, ABCD4, ABHD11, ABI3, ACAA1, ACAP1, ACOT13, ACP5, ACSL5, ADA, ADI1, AK7, ALCAM, ALDH1L2, ALDOC, ALG14, ALG2, ALKBH7, ANAPC4, ANKRD13D, ANLN, ANTXR1, AOC1, AP3B1, AP3B2, AP3D1, AP3M1, AP3M2, APOBEC3G, APOE, APOL3, ARFGAP1, ARHGAP25, ARHGAP26, ARHGAP32, ARHGEF12, ARK2N, ARNT2, ASAP1, ASF1A, ASNS, ASPM, ATAD2, ATG2A, ATM, ATOSA, ATP1B2, ATP2C1, ATP6V1A, ATP6V1B2, ATP6V1C1, ATP6V1E1, AURKA, AVEN, BAG6, BAK1, BBIP1, BBS1, BBS2, BBS4, BBS5, BBS7, BBS9, BCL2L13, BCL2L15, BCR, BIN2, BLTP1, BLTP2, BLVRB, BMP2K, BOLA2, BRIX1, BTK, C1QA, C1QB, C1orf52, C2CD5, C8orf82, C9orf152, CACYBP, CADPS, CALR, CALU, CAMSAP1, CAPG, CASP8AP2, CBS, CCDC170, CCDC61, CCL5, CCNA2, CCNB1, CCNB2, CCT3, CCT7, CD38, CDC16, CDC23, CDCA3, CDCA8, CDK1, CDK2, CDKAL1, CDKN1B, CDS1, CDV3, CEBPB, CELSR1, CEMIP, CEMIP2, CENPF, CENPT, CEP57, CEP70, CEP83, CETN2, CFAP410, CFAP45, CFL1, CHMP5, CIB1, CITED4, CKS1B, CKS2, CLCN3, CMIP, CMPK2, CNOT3, CNTLN, COASY, COG1, COG3, COG4, COG5, COG7, COG8, COL3A1, COPS3, COTL1, CPZ, CRABP1, CRLF3, CROCC, CROCC2, CSNK1G1, CSNK1G2, CSNK1G3, CTNNA2, CTSA, CTSO, CWF19L1, CYRIA, CYRIB, DAXX, DBR1, DCAKD, DCK, DCP1A, DCTD, DEF6, DEK, DENND6A, DESI1, DGCR2, DHCR24, DHPS, DHRS1, DHRS12, DHX34, DHX40, DLGAP5, DLST, DMXL2, DNAJA3, DNAL4, DNASE2, DOCK2, DOCK8, DOK2, DOP1A, DOT1L, DPH7, DPY19L3, DTL, DYNC2H1, DYNC2I1, DYNC2LI1, ECH1, ECT2, EEF1AKMT2, EEF1D, EFCAB7, EI24, EIF1, EIF2AK2, EIF2S1, EIF2S2, EIF2S3, EIF3E, EIF4G3, EIF4H, EIF5, ELOC, ENDOG, EPB41L5, EPS15, ERICH3, ETS1, EXTL2, FAABTP, FABP3, FAF1, FAM120A, FAM120B, FAM169A, FAM50A, FARP1, FAS, FBXL17, FBXO2, FBXO21, FBXO22, FBXO4, FBXW9, FCHSD2, FGA, FMN1, FNBP1, FNDC3A, FOCAD, FOXJ3, FYB1, FZD3, GALNT10, GASK1B, GBP1, GBP2, GBP5, GET4, GHDC, GIMAP4, GIMAP6, GINS1, GLDC, GLG1, GLMP, GLS, GLUD1, GMNN, GMPS, GNA14, GNG12, GNS, GOLM2, GPATCH1, GPNMB, GPX4, GPX8, GRAMD2B, GRB2, GRK2, GRK6, GRPEL1, GRSF1, H1-0, H6PD, HAT1, HEBP1, HELZ2, HEPHL1, HERC5, HGH1, HJURP, HKDC1, HLA-DMA, HMCES, HMGB3, HNRNPH3, HOMER1, HOMER2, HP1BP3, HPRT1, HPS4, HSPA9, HSPD1, ICAM1, ICMT, IFI30, IFI44, IFT122, IFT140, IFT172, IFT22, IFT38, IFT43, IFT46, IFT52, IFT54, IFT56, IFT57, IFT70A, IFT74, IFT80, IFT81, IFT88, IGLL5, IL16, IMPA2, IMPDH1, IMPDH2, INPP5D, INTS1, INTS4, IQGAP2, IRF4, ITGAL, ITIH2, JMJD7, JUND, KATNB1, KBTBD4, KCNQ1, KDM2A, KDM5A, KIF11, KIF27, KIF2C, KIFC1, KLC3, KLF3, KRT84, L1CAM, LAS1L, LCA5, LCP2, LPCAT2, LRRN4CL, LUC7L2, MACROH2A2, MAFG, MAGI3, MAN2A2, MAN2B1, MAP4K1, MAP9, MAPRE1, MARK1, MCF2L, MCRIP2, MDC1, MEGF9, MFHAS1, MGAT5, MIEF1, MIS18A, MKI67, MKNK1, MME, MMP7, MOXD1, MRTFA, MSH6, MT-ND4, MT1E, MT1F, MT1G, MT1X, MT2A, MTCL2, MTHFD2, MTHFD2L, MTX3, MYO1E, MYO5C, MZB1, NAALADL2, NAGK, NANP, NASP, NBAS, NCAPG, NCKAP1L, NCOA4, NDRG1, NDRG3, NDUFAF3, NDUFAF7, NDUFC1, NDUFC2, NEK1, NFU1, NFYA, NME4, NME5, NME7, NOC3L, NPL, NPTN, NR2C1, NR2C2AP, NRGN, NT5C2, NT5DC1, NUDT1, NUDT8, NUSAP1, ODAD4, OGA, OGFOD3, OGFR, OLA1, OPLAH, OTUD6B, OTULIN, OVOL2, OXNAD1, PA2G4, PABPC4, PAFAH1B3, PAGE2, PAPOLG, PARP10, PBK, PCMT1, PCNA, PDCD5, PDK1, PDXP, PDZD8, PEDS1-UBE2V1, PFDN4, PFDN5, PFN1, PGP, PHLDA1, PHYH, PIGN, PIK3AP1, PIK3C2A, PITPNC1, PITPNM2, PKP4, PLCB1, PLD3, PLEK, PLEKHF2, PLEKHO1, PLK1, POLRMT, PPIF, PPIG, PPP1R3D, PPP4R2, PRDX1, PRKAA1, PRR5-ARHGAP8, PSD3, PSME1, PSPH, PTMA, PTOV1, PTPRD, PTPRF, PTPRG, PTRH2, PTRHD1, PUS10, PXYLP1, PYCR1, PYCR2, QSOX2, RABGAP1, RBBP6, RBM33, RCBTB2, RCN3, RENBP, REXO1, RFC4, RGL1, RGS10, RGS7BP, RMDN2, RNASEL, RNF10, ROR2, RPE, RPF2, RPL19, RPL24, RPL29, RPL3, RPL36AL, RRAGC, RRM2, RRP12, RUNDC1, SAP30BP, SAR1A, SAR1B, SASH3, SASS6, SCFD2, SCO2, SCUBE3, SCYL1, SDHAF2, SGSM3, SH3BP1, SH3RF3, SHCBP1, SHROOM2, SIPA1, SKI, SKIC3, SLBP, SLC12A6, SLC15A2, SLC25A35, SLC25A46, SLC37A4, SLC44A1, SLC44A3, SLC4A1AP, SLC60A2, SLC61A1, SLFN5, SMAD2, SMCHD1, SNAP23, SNF8, SNX14, SNX4, SNX7, SOD1, SPATA18, SPIRE1, SPPL2B, SRGAP3, SSBP1, SSU72, STARD5, STAT1, STAT4, STAU2, STING1, STIP1, STK33, STRA6, STUB1, STX8, STXBP4, SUMF1, SUZ12, SYNE2, TACC3, TAF11, TAGLN2, TAOK3, TBC1D10C, TBC1D30, TBCC, TBX2, TCHP, TCTN2, TCTN3, TESC, TEX10, THBS1, THBS2, THEMIS2, THG1L, TJP1, TLR3, TM7SF3, TM9SF1, TMC4, TMEM101, TMEM143, TMEM222, TMEM231, TMEM51, TMPPE, TMTC4, TNPO3, TOE1, TOP1, TOP2A, TPD52, TPD52L2, TPK1, TPX2, TRAF3IP2, TRAPPC6A, TRIM13, TRIM32, TSGA10, TSPAN3, TSPAN9, TTC21B, TTC4, TTC8, TTF1, TUSC2, TVP23B, TXNDC5, TYMP, UBE2C, UBE2M, UBE2S, UBE2T, UBE2V2, UBE4A, UBLCP1, UBR1, UBXN10, UCHL1, ULK3, USP15, USP35, USP6NL, VAT1, VBP1, VCAM1, VPS13C, VPS13D, VPS16, VPS18, VPS36, VPS39, VPS41, WAPL, WARS1, WASHC4, WASHC5, WDFY4, WDR19, WDR35, WFS1, XPO1, YARS1, YWHAB, YWHAG, YWHAZ, YY1AP1, ZBTB17, ZBTB20, ZDHHC17, ZFC3H1, ZFYVE27, ZGPAT, ZMYM2, ZNF217, ZNF649, ZNF703, ZNF706, ZWINT

Column: NIHMS1666748-supplement-1666748_Supp_Data6.xlsx-Glioma_grade-Unnamed_2
Caption: level of p<0.01 (Pearson’s, Fig. 1a and Fig. S1 and S2 and Supplementary Data 2-**6**)
Genes (2268): AAAS, AATF, ABAT, ABCF1, ABHD14B, ABHD6, ABI1, ABI2, ABI3, ABLIM1, ABLIM3, ABR, ACADS, ACADVL, ACAN, ACBD3, ACIN1, ACP1, ACSBG1, ACSF2, ACSL6, ACTL6A, ACTL6B, ACY1, ACYP2, ADA, ADAR, ADCYAP1R1, ADD1, ADD3, ADGRL3, ADH5, ADNP, ADRM1, ADSL, AFAP1L2, AFG2A, AGFG1, AGFG2, AGPAT3, AGPS, AHCY, AHCYL1, AHCYL2, AHNAK, AHSA1, AHSG, AIF1, AIF1L, AIFM1, AK1, AK2, AK5, AKAP12, AKAP13, AKAP8L, AKAP9, AKR1A1, AKR1B1, AKR1C2, AKR1C3, AKR7A2, ALAD, ALCAM, ALDH18A1, ALDH1A3, ALDH1L1, ALDH1L2, ALDH4A1, ALDH6A1, ALDH9A1, ALDOC, ALKBH5, ALOX5, ALYREF, AMOT, AMPD3, AMT, ANAPC7, ANK2, ANK3, ANKFY1, ANKHD1, ANKMY2, ANKRD17, ANKRD35, ANKRD44, ANO6, ANP32A, ANP32B, ANP32E, ANTXR1, ANXA11, ANXA2, ANXA4, ANXA5, ANXA6, ANXA7, AP2A1, AP2M1, APBB1IP, APEX1, API5, APLNR, APOD, APPL1, APPL2, AQP4, ARAP1, ARCN1, ARF4, ARF6, ARGLU1, ARHGAP12, ARHGAP21, ARHGAP23, ARHGAP5, ARHGEF12, ARHGEF17, ARHGEF2, ARHGEF37, ARHGEF6, ARID1A, ARID4B, ARK2N, ARL8A, ARL8B, ARMC8, ARPC1A, ARPC3, ARSA, ASAH1, ASAP3, ASF1A, ASH2L, ASL, ASMTL, ASNS, ASTN1, ASTN2, ATAD1, ATAD3A, ATE1, ATF7IP, ATG3, ATG7, ATG9A, ATL3, ATP1A1, ATP1A2, ATP1B2, ATP5ME, ATP5MF, ATP6V1G1, ATP6V1G2, ATP9A, ATXN10, ATXN2L, AUTS2, BAG3, BAG6, BBOX1, BBS1, BBS2, BBS4, BBS7, BBS9, BCAP31, BCAS1, BCAS2, BCAT1, BCCIP, BCL10, BCL2L2, BCL7C, BCLAF1, BDH2, BICD2, BID, BIRC6, BLMH, BLOC1S1, BLTP1, BOLA2, BOP1, BORCS5, BORCS6, BPHL, BPNT2, BRD2, BRD3, BRD4, BRD7, BRD8, BRD9, BROX, BSCL2, BSDC1, BST1, BTBD8, BTF3L4, BTN3A1, BTN3A3, BUB3, BUD31, BZW1, BZW2, C11orf58, C1QBP, C2CD2, C2CD5, C4B, C5orf22, C9orf78, CAB39L, CACHD1, CACNB4, CACYBP, CAD, CALB2, CALCRL, CALD1, CALR, CALU, CAMK1, CAMK1D, CAMK2D, CAMK2G, CAND1, CAPN1, CAPN2, CAPN7, CAPNS1, CARM1, CASK, CASKIN1, CASKIN2, CASP1, CASP3, CAST, CAVIN3, CBR1, CBR3, CBR4, CBX1, CBX3, CBX5, CBX8, CC2D1A, CCAR1, CCAR2, CCDC12, CCDC134, CCDC22, CCDC50, CCDC86, CCDC92, CCDC93, CCDC97, CCDC9B, CCNK, CCT2, CCT3, CCT4, CCT5, CCT6A, CCT7, CCT8, CD109, CD151, CD276, CD2BP2, CD38, CD44, CD59, CD81, CD9, CD93, CD99L2, CDC27, CDC34, CDC37, CDC40, CDC42, CDC42BPB, CDC42EP1, CDC5L, CDH10, CDH20, CDH4, CDK1, CDK11B, CDK12, CDK2, CDK6, CELF1, CELF2, CEP170, CEP43, CERS1, CFAP418, CFDP1, CFL2, CGNL1, CHAMP1, CHD3, CHD4, CHDH, CHERP, CHKB, CHL1, CHLSN, CHMP1A, CHMP2A, CHORDC1, CIAPIN1, CISD2, CKAP5, CLASRP, CLEC3B, CLGN, CLIC1, CLIP1, CLIP2, CLN5, CLPP, CMBL, CMC1, CMTM5, CNDP2, CNOT1, CNOT3, CNOT7, CNOT9, CNPY2, CNRIP1, COA5, COASY, COBL, COG2, COIL, COL18A1, COL4A2, COL5A1, COL6A1, COLEC12, COLGALT1, COMMD1, COMMD10, COMMD4, COMMD5, COMMD7, COMMD9, COMT, COPB1, COPB2, COPE, COPS7A, COPS7B, COPZ1, COQ8A, CORO1A, CORO1B, COTL1, CPE, CPEB2, CPNE1, CPNE3, CPOX, CPPED1, CPQ, CPSF1, CPSF2, CPSF3, CPSF4, CPSF6, CPSF7, CPT1A, CREB1, CRIP2, CRK, CRPPA, CRYL1, CRYZL1, CS, CSE1L, CSNK2B, CSRP1, CSTF1, CSTF2, CSTF2T, CSTF3, CTBP1, CTBP2, CTIF, CTNNA2, CTNNA3, CTNNB1, CTNNBL1, CTNND2, CTPS1, CTR9, CTSD, CTSF, CTSZ, CTTN, CUEDC1, CUL4B, CWC22, CWC27, CWF19L1, CYB5R1, CYB5R2, CYB5R3, CYCS, CYFIP1, CYFIP2, CYLD, CYP27A1, CYP2U1, CYRIA, CYRIB, DAB2, DAB2IP, DAG1, DARS2, DAZAP1, DBN1, DCAF1, DCAKD, DCLK2, DCN, DCPH1, DCTPP1, DCX, DDAH1, DDAH2, DDB1, DDR1, DDT, DDX17, DDX21, DDX23, DDX27, DDX39A, DDX39B, DDX41, DDX42, DDX46, DDX5, DEK, DENND10, DENND4C, DENND5A, DENND5B, DGKG, DHRS1, DHRS12, DHRS7, DHRS7B, DHX15, DHX16, DHX8, DHX9, DIABLO, DIAPH1, DIP2C, DIS3L2, DKC1, DLG1, DLGAP4, DMD, DMWD, DNAAF10, DNAJA1, DNAJA3, DNAJB11, DNAJB12, DNAJB4, DNAJC10, DNAJC17, DNAJC19, DNAJC7, DNAJC8, DNAJC9, DNAL1, DNER, DNPH1, DOCK1, DOCK2, DOCK4, DOCK9, DPP7, DPP9, DPYSL2, DPYSL3, DR1, DRAP1, DRG1, DRG2, DSN1, DSTN, DTNA, DTYMK, DUS3L, DUSP12, DUSP14, DUT, DYNC1LI1, DYNLT3, DYRK1A, EBF1, EBF3, EBNA1BP2, ECHDC1, ECI2, ECPAS, EDC4, EDF1, EDNRB, EEF1A1, EEF1AKMT1, EEF1B2, EEF1D, EEF1G, EEF2, EFEMP1, EFTUD2, EGFR, EHD1, EHD2, EHD3, EHD4, EHMT1, EHMT2, EIF1AD, EIF1AX, EIF2A, EIF2B1, EIF2B2, EIF2B3, EIF2S1, EIF2S2, EIF2S3, EIF3A, EIF3B, EIF3C, EIF3E, EIF3F, EIF3H, EIF3I, EIF3L, EIF3M, EIF4A1, EIF4A3, EIF4B, EIF4E, EIF4G1, EIF5A, EIF5B, EIF6, EIPR1, ELAVL1, ELMO1, ELMO2, ELOB, ELP1, ELP5, ELP6, EMC8, EMG1, EML2, EML3, EML4, ENAH, ENDOD1, ENOPH1, ENSA, ENTPD1, EPB41L1, EPB41L2, EPB41L3, EPB41L5, EPDR1, EPHB2, EPHX1, EPHX2, EPM2A, EPN2, EPPK1, EPRS1, EPS15, EPS8L2, ERBIN, ERH, ERI3, ERLEC1, ERO1A, ERP29, ERP44, ESD, ESS2, EWSR1, EXOC2, EXOC3, EXOC5, EXOC6B, EXOC7, EXOC8, EXOG, EXOSC2, EXOSC4, EXOSC5, EXOSC7, EXOSC8, EXOSC9, FABP5, FABP7, FAF1, FAF2, FAH, FAM107A, FAM114A1, FAM120B, FAM169A, FAM3C, FAM50A, FARP1, FARSB, FAS, FASN, FASTKD4, FBL, FBXO2, FBXO3, FBXO44, FCGR1A, FCSK, FDPS, FDXR, FEN1, FER, FERMT1, FERMT2, FEZ1, FGF1, FGF2, FGGY, FH, FHIT, FHL1, FIP1L1, FKBP4, FKBP5, FKBP8, FKBP9, FLII, FMC1-LUC7L2, FMN2, FMNL1, FMNL2, FMR1, FN1, FN3K, FN3KRP, FNBP4, FNTA, FOXK1, FPGT, FRG1, FRMD5, FRMD8, FRY, FSCN1, FTO, FTSJ3, FUBP1, FUBP3, FUS, FXR1, FXR2, FYCO1, FYN, G3BP1, GABPA, GALC, GALK1, GALNT2, GAMT, GAN, GANAB, GAPDH, GAS2L1, GAS7, GATAD2A, GATAD2B, GATD1, GATM, GBP1, GBP2, GCN1, GDAP2, GDI1, GDI2, GEMIN5, GET3, GFAP, GFM1, GFPT1, GGH, GGT5, GID8, GIGYF2, GIMAP4, GIPC1, GJA1, GLOD4, GLRX3, GLUL, GMDS, GMEB1, GMFB, GMFG, GMPPA, GMPR2, GMPS, GNA11, GNA12, GNA13, GNAI1, GNAI2, GNAI3, GNAQ, GNAS, GNAT1, GNB1, GNB2, GNB3, GNB4, GNE, GNG12, GNG7, GNL3, GNPAT, GNPDA2, GOLGA1, GOLGA2, GOLGA3, GORASP1, GPC1, GPD1, GPD2, GPKOW, GPM6A, GPM6B, GPR107, GPR158, GPR37L1, GPRC5B, GPSM1, GPT, GPX1, GPX7, GRAMD2B, GRIA1, GRIA2, GRIA3, GRIA4, GRID2, GRM5, GRPEL1, GRWD1, GSDME, GSN, GSPT1, GSPT2, GSS, GSTA4, GSTM2, GSTM3, GSTM4, GSTO1, GSTP1, GSTT1, GSTZ1, GTF2B, GTF2F1, GTF2F2, GTF2I, GTF3C2, GTF3C4, GUCY1A2, GUCY1B1, GUSB, GYG1, H1-5, H2AC18, H2AZ2, H2BC12L, H2BC26, HAAO, HAT1, HCFC1, HCK, HDAC1, HDAC2, HDAC6, HDDC3, HDGF, HDGFL2, HDHD2, HDHD3, HDHD5, HEATR5A, HEBP1, HEPACAM, HERC4, HGS, HINT3, HIP1R, HM13, HMBS, HMGB2, HMGB3, HMGN1, HNMT, HNRNPA0, HNRNPA1, HNRNPA2B1, HNRNPA3, HNRNPAB, HNRNPC, HNRNPCL1, HNRNPD, HNRNPDL, HNRNPF, HNRNPH1, HNRNPH2, HNRNPH3, HNRNPK, HNRNPL, HNRNPLL, HNRNPM, HNRNPR, HNRNPU, HNRNPUL1, HOOK3, HRAS, HRG, HSD17B10, HSD17B12, HSD17B8, HSP90AA1, HSP90AB1, HSP90B1, HSPA12A, HSPA12B, HSPA14, HSPA2, HSPA5, HSPA9, HSPB2, HSPB8, HSPD1, HSPE1, HSPG2, HSPH1, HTATSF1, HUWE1, HVCN1, HYI, HYOU1, HYPK, IARS1, ICAM1, IDE, IDNK, IFIT1, IFIT3, IGF2BP3, IGF2R, IGFALS, IGFBP2, IGFBP5, IK, IKBKB, IL16, ILF2, ILF3, ILK, ILKAP, IMPA1, IMPACT, IMPDH2, INF2, INMT, INPP1, INPP4A, INPP5D, INPP5F, INPPL1, INTS13, INTS14, INTS9, IPO11, IPO4, IPO5, IPO7, IPO9, IQGAP2, IQSEC1, IQSEC2, IQSEC3, IRF2BP2, IRF9, IRGQ, ISOC2, IST1, ISY1, ITGA3, ITGA7, ITGAV, ITGAX, ITGB2, ITGB8, ITM2B, ITM2C, ITPK1, ITPR1, ITPR2, ITPR3, ITPRID2, ITSN1, IVD, IVNS1ABP, IWS1, JAK1, JAM2, JPT1, JUP, KANK2, KARS1, KAZN, KBTBD11, KCTD12, KCTD15, KCTD16, KCTD21, KCTD8, KDM1A, KDM3B, KDSR, KHDRBS1, KHDRBS2, KHSRP, KIAA1143, KIAA1191, KIAA1217, KIAA1671, KIF13A, KIF13B, KIF1C, KIF2A, KPNA2, KPNA3, KPNA4, KPNB1, KRI1, KRT4, KRT7, KRT78, KRT8, KRT80, KRT85, KRT86, L3HYPDH, LAMA4, LAMB1, LAMC1, LANCL1, LAP3, LARP7, LARS1, LAS1L, LCLAT1, LEO1, LETM1, LGALS1, LGALS3, LHPP, LIG1, LIG3, LIMA1, LIMCH1, LIMS1, LIN7A, LIN7C, LLGL1, LMAN2, LMCD1, LMNB1, LMOD1, LONP1, LPCAT1, LPXN, LRCH2, LRP1, LRP1B, LRPPRC, LRRC59, LSG1, LSM1, LSM14B, LSM2, LSM3, LSM4, LSM6, LSM7, LSM8, LTA4H, LUC7L, LUC7L3, LYN, LYPLA1, LYPLA2, MACROD2, MAD1L1, MAD2L1, MAEA, MAGED1, MAGOH, MAN2C1, MANF, MAOA, MAOB, MAP1A, MAP1B, MAP1LC3A, MAP4, MAP4K4, MAP7, MAPK1, MAPK10, MAPK3, MAPK7, MAPK8, MAPK9, MAPRE1, MAPRE2, MAST1, MATN2, MATR3, MBD3, MCM2, MCM3, MCM4, MCM5, MCM6, MCM7, MDH1, MDH2, ME1, ME3, MECP2, MED16, MED20, MED4, MEGF9, MEMO1, METAP2, METTL26, MEX3A, MEX3D, MGLL, MICALL2, MINDY1, MINDY2, MINK1, MINPP1, MIX23, MLC1, MLLT1, MMP14, MNDA, MOB2, MOCS3, MOV10, MPDU1, MPDZ, MPHOSPH10, MPI, MPO, MPP1, MRAS, MRE11, MROH1, MRPL12, MRPL15, MRPL21, MRPL37, MRPL39, MRPL44, MRPL46, MRPL53, MRPS10, MRPS22, MRPS23, MRPS5, MRPS6, MRTO4, MSH2, MSH6, MSI1, MSI2, MSTO1, MT1E, MT1M, MT1X, MT2A, MT3, MTA1, MTA2, MTAP, MTM1, MTMR1, MTMR10, MTMR3, MTR, MTSS1, MTSS2, MVB12B, MVP, MYD88, MYDGF, MYEF2, MYG1, MYH10, MYH14, MYL6B, MYLK, MYO18A, MYO1B, MYO1C, MYO6, MYPN, NAA15, NAA25, NAA50, NAB2, NACA, NACC1, NACC2, NANS, NAP1L1, NAP1L4, NAPRT, NASP, NAV1, NAXD, NAXE, NBN, NCAM1, NCAM2, NCAPD2, NCBP1, NCBP2, NCBP3, NCKAP1, NCKAP1L, NCOA5, NCS1, NDRG2, NDRG3, NDUFAF3, NDUFAF4, NDUFB3, NDUFB4, NDUFB9, NEBL, NECAP2, NEK6, NEK7, NEK9, NELFA, NELFB, NELFCD, NELFE, NEMF, NEXN, NF1, NFIA, NFIB, NFIX, NFYB, NHERF1, NHERF2, NHSL2, NID1, NIP7, NIT1, NIT2, NKIRAS1, NKIRAS2, NLE1, NLGN1, NLGN2, NLGN4X, NLRX1, NMD3, NME3, NMRAL1, NNMT, NOC2L, NOL11, NOL9, NOLC1, NONO, NOP10, NOP58, NOS1, NOSIP, NPEPL1, NPEPPS, NPLOC4, NPM1, NPM3, NQO2, NR2C2AP, NRBP1, NRBP2, NRCAM, NRDC, NRF1, NRXN2, NSDHL, NSFL1C, NSRP1, NSUN2, NT5C, NT5C3A, NT5DC2, NT5E, NTM, NTRK2, NTRK3, NUBP1, NUCB1, NUCB2, NUCKS1, NUCLEOLIN, NUDC, NUDCD1, NUDT1, NUDT21, NUDT3, NUFIP2, NUMA1, NUMB, NUMBL, NUP107, NUP133, NUP153, NUP155, NUP160, NUP188, NUP205, NUP214, NUP35, NUP37, NUP43, NUP50, NUP54, NUP58, NUP62, NUP88, NUP93, NUP98, NXF1, NXN, OCIAD2, OGFRL1, OGN, OPLAH, OPTN, ORC3, OSBPL2, OSBPL8, OSTF1, OTUD7B, P2RX7, P2RY12, P3H1, P4HA1, P4HA2, P4HB, PA2G4, PAAF1, PABPC1, PABPC4, PACS1, PACS2, PACSIN3, PADI2, PAF1, PAFAH1B1, PAFAH1B3, PAG1, PAICS, PAIP1, PAIP2, PAK2, PALLD, PALM, PALM2AKAP2, PALMD, PALS1, PAPOLA, PARN, PARP1, PARP4, PARVA, PARVG, PAXX, PBDC1, PBLD, PBX1, PBXIP1, PCBD1, PCBD2, PCBP1, PCBP2, PCBP3, PCBP4, PCDH9, PCDHGA12, PCDHGC3, PCMT1, PCNA, PCNP, PCYOX1, PCYT2, PDAP1, PDCD5, PDCL3, PDE6D, PDIA4, PDIA5, PDIA6, PDLIM1, PDLIM2, PDLIM4, PDLIM5, PDRG1, PDS5A, PEBP1, PELP1, PEX5, PFAS, PFDN2, PFDN4, PFDN5, PFKL, PFKM, PGAM1, PGAM2, PGAM5, PGGT1B, PGLS, PGM3, PHACTR4, PHAX, PHB1, PHB2, PHF5A, PHF6, PHKA1, PHKB, PHKG1, PHLDA3, PHLDB1, PHPT1, PHYHD1, PHYHIP, PHYHIPL, PICALM, PID1, PIK3C2A, PIK3C3, PIK3CA, PIK3CB, PIK3R1, PIN4, PIP4K2A, PIP4K2B, PIP4P1, PIP5K1A, PIP5K1C, PITPNA, PITPNC1, PITRM1, PKM, PKP4, PLAAT3, PLCB2, PLCB3, PLCD1, PLCD3, PLCD4, PLCG2, PLCH1, PLCXD3, PLD2, PLEC, PLEKHA2, PLEKHA6, PLEKHB1, PLEKHF2, PLEKHO2, PLIN2, PLIN3, PLLP, PLOD1, PLOD3, PLPP3, PLSCR4, PLXDC2, PLXNB1, PLXNB2, PLXNB3, PM20D2, PMF1, PMM2, PMPCA, PMPCB, PNISR, PNKP, PNN, PNPLA6, PNPO, PNPT1, POLD2, POLE3, POLR2A, POLR2B, POLR2C, POLR2E, POLR2G, PON2, POP1, PPA1, PPAT, PPFIA1, PPIB, PPIC, PPIE, PPIG, PPIH, PPIL4, PPM1A, PPM1G, PPME1, PPP1R14B, PPP1R21, PPP1R8, PPP4R1, PPP4R3A, PPP4R3B, PPP5C, PPP6R2, PPP6R3, PPT1, PPWD1, PRCC, PRDX1, PRDX6, PREX1, PREX2, PRG4, PRICKLE2, PRKAA1, PRKAB2, PRKAG1, PRKCA, PRKCB, PRKCD, PRKCG, PRKCSH, PRKD1, PRKDC, PRKRIP1, PRMT1, PRP4K, PRPF19, PRPF3, PRPF31, PRPF38A, PRPF38B, PRPF4, PRPF40A, PRPF40B, PRPF6, PRPF8, PRRC2C, PSAT1, PSD2, PSMA1, PSMA2, PSMA3, PSMA4, PSMA5, PSMA6, PSMA7, PSMB1, PSMB2, PSMB4, PSMB5, PSMB6, PSMB7, PSMC1, PSMC2, PSMC3, PSMC4, PSMC5, PSMC6, PSMD1, PSMD11, PSMD12, PSMD13, PSMD14, PSMD2, PSMD3, PSMD6, PSMD7, PSMD8, PSME3, PSMG1, PSMG3, PSPC1, PTBP1, PTBP3, PTEN, PTGES3, PTGFRN, PTGR1, PTGR2, PTK7, PTMA, PTMS, PTP4A1, PTP4A2, PTPA, PTPN11, PTPRA, PTPRC, PTPRD, PTPRE, PUF60, PUM1, PUM2, PURA, PUS7, PXDN, PXK, PYCARD, PYCR1, PYCR2, PYGL, PYGM, QRICH1, RAB10, RAB12, RAB13, RAB21, RAB22A, RAB23, RAB27A, RAB27B, RAB28, RAB30, RAB31, RAB33B, RAB34, RAB35, RAB39B, RAB3GAP1, RAB3GAP2, RAB3IP, RAB4A, RAB4B, RAB5A, RAB5B, RAB5C, RAB6A, RAB6B, RAB8A, RAB8B, RAB9B, RABGGTA, RABL2A, RAC1, RAC2, RACK1, RAD21, RAD23A, RAD23B, RAD50, RAE1, RAI14, RALB, RALBP1, RALY, RAN, RANBP1, RANBP10, RANBP2, RANBP3, RANBP9, RANGAP1, RAP1A, RAP1B, RAP2A, RAP2B, RAP2C, RARRES2, RARS1, RASA3, RAVER1, RBBP4, RBBP5, RBBP6, RBBP7, RBFOX2, RBKS, RBM10, RBM12, RBM12B, RBM14, RBM17, RBM22, RBM25, RBM39, RBM42, RBM4B, RBM5, RBM6, RBM8A, RBMX, RBMXL1, RBPJ, RCAN1, RCBTB2, RCC1, RCC2, RCN1, RCN2, RCOR1, RCOR3, RDH11, RECQL, REEP5, RELL1, REPS1, REPS2, REXO2, RFC2, RFC3, RFC4, RFC5, RFTN1, RFTN2, RGN, RGS10, RGS7, RHBDF1, RHOA, RHOC, RHOG, RHOQ, RLBP1, RNASEH2A, RNASEH2C, RND2, RNF113A, RNF123, RNF20, RNF40, RNH1, RNMT, RNPS1, RO60, ROCK1, RPA1, RPA2, RPA3, RPAP3, RPL11, RPL12, RPL14, RPL9, RPLP0, RPLP1, RPLP2, RPN1, RPP30, RPP40, RPRD1A, RPRD1B, RPRD2, RPS10, RPS12, RPS2, RPS20, RPS21, RPS28, RPS3, RPS5, RPS6KA1, RPS6KA2, RPS6KA3, RPS6KA5, RPS6KA6, RPSA, RRAGB, RRAS, RRAS2, RRM1, RRM2B, RRP9, RSF1, RSL1D1, RSRC1, RSRC2, RSU1, RTF1, RTKN, RTN4RL2, RUFY2, RUVBL1, RUVBL2, RWDD4, S100A1, S100A10, S100A12, S100A13, S100A16, S100A9, S100B, SAAL1, SAE1, SAFB, SAFB2, SAMD4A, SAP18, SAP30, SAP30BP, SARNP, SART1, SART3, SASH1, SBDS, SBF2, SCAF1, SCAF4, SCAF8, SCAMP1, SCD5, SCN4B, SCRN1, SCRN2, SDF2, SDK2, SDSL, SEC11A, SEC11C, SEC13, SEC14L2, SEC16A, SEC24C, SEC63, SEL1L, SELENOF, SELENOH, SEMA4D, SENP8, SEPHS1, SERGEF, SERPINA5, SERPINB1, SERPINB3, SERPINB6, SERPINB9, SERPINH1, SESTD1, SET, SETD7, SETDB1, SF1, SF3A1, SF3A2, SF3A3, SF3B1, SF3B2, SF3B3, SF3B4, SF3B6, SFPQ, SFSWAP, SFXN5, SGF29, SGTA, SH3BGRL, SH3BGRL2, SH3BP1, SH3BP2, SH3GLB1, SH3GLB2, SHFL, SHMT1, SHMT2, SIPA1L1, SIRT5, SKIC2, SKIC3, SLC12A4, SLC15A2, SLC16A1, SLC16A3, SLC1A2, SLC1A3, SLC1A6, SLC20A2, SLC24A2, SLC25A20, SLC27A1, SLC2A1, SLC2A5, SLC30A1, SLC35B2, SLC44A1, SLC44A2, SLC4A4, SLC6A1, SLC6A9, SLC9A9, SLIRP, SLTM, SMAD1, SMAD2, SMAD3, SMAD4, SMAD5, SMAP1, SMAP2, SMARCA4, SMARCA5, SMARCB1, SMARCC1, SMARCC2, SMARCD1, SMARCE1, SMC1A, SMC2, SMC3, SMC4, SMCHD1, SMN1, SMS, SMU1, SNAP23, SNAPIN, SNF8, SNPH, SNRNP200, SNRNP40, SNRNP70, SNRPA, SNRPA1, SNRPB, SNRPB2, SNRPC, SNRPD1, SNRPD2, SNRPD3, SNRPE, SNRPF, SNRPG, SNTA1, SNTB1, SNTB2, SNU13, SNX1, SNX12, SNX15, SNX17, SNX18, SNX2, SNX27, SNX3, SNX5, SNX6, SNX9, SON, SORBS1, SORBS2, SORBS3, SORL1, SOX9, SPAG7, SPARC, SPART, SPC24, SPECC1, SPIN1, SPP1, SPRED1, SPRY4, SPTAN1, SPTBN1, SPTBN4, SREK1, SRM, SRP14, SRP68, SRP72, SRP9, SRPK1, SRPK2, SRPRA, SRR, SRRM1, SRRM2, SRRT, SRSF1, SRSF10, SRSF11, SRSF2, SRSF3, SRSF4, SRSF5, SRSF6, SRSF7, SRSF9, SSB, SSBP1, SSH3, SSRP1, SSU72, STAG1, STAG2, STAM, STAM2, STAMBPL1, STAT5A, STAT5B, STAU1, STAU2, STIM1, STIP1, STK10, STK11, STK38, STK38L, STMN1, STMN2, STOM, STOML2, STON1, STRAP, STRBP, STRN3, STRN4, STUB1, STXBP3, STXBP5L, STXBP6, SUB1, SUDS3, SUGP1, SULT1A1, SUMO1, SUMO2, SUPT16H, SUPT4H1, SUPT5H, SUPT6H, SURF6, SUSD5, SVIL, SWAP70, SYF2, SYK, SYMPK, SYNCRIP, SYNE1, SYNM, SYNPO2, SYTL4, SYVN1, TACC1, TAF15, TAF7, TALDO1, TANC1, TAOK1, TAOK3, TARDBP, TARS1, TARS3, TBC1D1, TBC1D17, TBC1D24, TBC1D5, TBC1D9B, TBCA, TBCE, TBCEL, TBCK, TBL1XR1, TBXAS1, TCEA1, TCEAL4, TCERG1, TCF12, TCOF1, TCP1, TEAD1, TENM4, TERF2, TERF2IP, TEX2, TFCP2, TFG, TFRC, TGFBI, THOC3, THOC6, THOC7, THOP1, THRAP3, THSD7A, THTPA, THUMPD1, TIA1, TIAL1, TIAM1, TIMM44, TIMP2, TIPRL, TJP1, TKFC, TLE3, TLN2, TM9SF4, TMBIM1, TMED10, TMED4, TMED8, TMED9, TMEM132E, TMEM165, TMEM205, TMEM9B, TMOD1, TMOD2, TMPO, TMT1A, TMX2, TNC, TNIK, TNPO3, TNR, TNS1, TNS2, TNS3, TOLLIP, TOM1, TOM1L1, TOM1L2, TOMM20, TOMM40, TOMM70, TOP1, TOR1A, TOX4, TP53BP2, TP53I11, TP53I3, TPP1, TPP2, TPR, TRA2A, TRA2B, TRAF3, TRAFD1, TRAP1, TRAPPC9, TRIM14, TRIM2, TRIM22, TRIM24, TRIM28, TRIM3, TRIM47, TRIM9, TRIP6, TRIR, TRMT10C, TRMT6, TRMT61A, TSC22D4, TSEN34, TSLIG3C, TSN, TSNAX, TSR2, TSTD1, TTC38, TTC9, TTLL12, TTYH1, TTYH2, TXLNA, TXLNG, TXN2, TXNDC12, TXNDC5, TXNL4A, TYK2, U2AF1, U2AF2, U2SURP, UACA, UAP1, UBA1, UBA2, UBA6, UBAP2, UBAP2L, UBE2A, UBE2E1, UBE2G1, UBE2G2, UBE2I, UBE2K, UBE2O, UBE2Q1, UBE2R2, UBE3A, UBFD1, UBQLN1, UBQLN2, UBQLN4, UBR4, UBXN6, UBXN7, UCK1, UEVLD, UFD1, UFL1, UGDH, UGGT1, UGP2, UPF1, UPRT, URI1, UROS, USF1, USF2, USP10, USP11, USP15, USP39, USP40, USP46, USP7, USP8, USP9X, UTP14A, UTP15, UTRN, VAMP5, VAT1L, VAV1, VBP1, VCAN, VCP, VIPAS39, VKORC1L1, VPS11, VPS13A, VPS13C, VPS16, VPS18, VPS25, VPS26B, VPS26C, VPS29, VPS33A, VPS33B, VPS35, VPS35L, VPS36, VPS39, VPS41, VPS45, VTI1B, VWA5A, WAPL, WASF2, WASF3, WASHC1, WASHC2C, WASHC3, WASHC4, WASHC5, WBP11, WBP2, WDFY1, WDFY3, WDR1, WDR12, WDR18, WDR36, WDR43, WDR45B, WDR48, WDR5, WDR75, WDR81, WDR82, WDR91, WRNIP1, WTAP, WWC1, WWOX, XPO1, XPO5, XRCC1, XRCC4, XRCC5, XRCC6, XRN2, YARS1, YBX1, YBX3, YEATS4, YES1, YJU2, YTHDF2, YTHDF3, YWHAE, YWHAQ, ZBTB20, ZC3H11A, ZC3H14, ZC3H15, ZC3H18, ZC3H4, ZC3HAV1, ZC3HC1, ZCCHC24, ZFR, ZFTRAF1, ZFYVE21, ZMIZ1, ZNF207, ZNF326, ZNF830

Column: NIHMS1666748-supplement-1666748_Supp_Data6.xlsx-LUAD_stage-Unnamed_2
Caption: level of p<0.01 (Pearson’s, Fig. 1a and Fig. S1 and S2 and Supplementary Data 2-**6**)
Genes (314): AARS1, ABCA1, ABCC1, ABCG1, ABLIM2, ACOX2, ACSL3, ADAM9, ADAMTSL3, ADH1A, ADH1B, ADH1C, ADH4, ADPRH, AGR2, AGT, AIMP1, ALAS1, ALDH1A1, ALDOA, AMBP, ANG, ANGPT1, ANK2, AOX1, APCS, APEH, APOB, APOC3, APOD, ARCN1, ARF5, ARHGAP24, ARID4A, ARNT, ASPA, ATAD3B, AVL9, BCAR1, BCHE, BMP5, BPGM, BPIFB2, C1orf122, CA3, CAND1, CAP2, CAPRIN1, CARHSP1, CBX8, CEACAM5, CEP104, CFHR5, CHCHD3, CHD3, CHGB, CHRDL1, CIAO2A, CIAPIN1, CKB, CLIC2, CMC2, CNRIP1, COPB1, COPE, COPG1, CPE, CPN1, CPN2, CPT1A, CRTC2, CST4, CXCL12, CYCS, DENR, DET1, DHFR, DHX32, DMD, DNAJA1, DNAJA2, DPT, DYNLRB1, EGLN1, EHD2, EHD3, EHD4, EHHADH, EIF4H, ELAVL2, ELN, EMC10, EPB41L2, ERO1A, ETHE1, EXTL2, F10, F13B, F9, FBLN5, FCN3, FES, FGF2, FN3KRP, FNDC1, FOXA1, G3BP1, GABPA, GAS7, GATAD2B, GATD1, GDF10, GNA15, GNL2, GNL3L, GOLGA7B, GOLM1, GOT1, GP9, GPT2, GSPT1, GSTA4, HDAC5, HDGF, HELZ, HSPA12A, HSPB6, HSPBAP1, HYCC2, IGFALS, IGSF10, ING3, ITFG1, ITIH5, JAM3, JMJD7, JPT2, KCNAB1, KCNAB2, KDM4A, KIF16B, KLHDC7B, KYAT1, KYAT3, LDB3, LDHA, LDHC, LECT2, LENG8, LRRC58, LRSAM1, MAGI3, MAN2C1, MAP3K3, MAP4K2, MASP2, MEA1, MEF2A, MEF2D, MELTF, METTL9, MFNG, MKRN2, MLYCD, MMP23B, MON1B, MSL3, MTHFD1L, MVP, MYLK, MYO1C, NADSYN1, NAMPT, NCK2, NDE1, NDUFV3, NFIB, NGLY1, NMNAT3, NMT2, NNT, NOS1, NUDCD3, OAS3, OCIAD2, OLFML1, OLFML3, OXCT1, PABPC1, PABPC3, PAIP1, PALM, PAM, PARP4, PARVB, PCBD1, PCGF2, PCMT1, PDE5A, PDE7A, PDGFRB, PDXDC1, PGAM2, PGK1, PGP, PI4KA, PICK1, PIP4K2A, PIP4K2B, PKIB, PKM, PLA2G4F, PLCB3, PLCD1, PLEKHG3, PLVAP, PMM2, POLD3, PPA1, PPFIA1, PPP1R21, PRG4, PRKG1, PROC, PRODH, PRSS8, PRUNE1, PSMA1, PSMA2, PTAFR, PTS, QNG1, QRICH1, RAD21, RARS1, RASA2, RBM12B, RBM6, RBP4, RFXANK, RGCC, RNASE4, RNF121, RPS12, RPS2, RPS28, RPTOR, RSPRY1, RTEL1, SCIN, SCLY, SEC13, SEC24D, SELENOP, SENP6, SERPINA10, SERPINA5, SERPINC1, SERPINF2, SGTA, SHROOM4, SLC12A2, SLC25A4, SLC25A5, SLC25A6, SLC9A7, SLIT2, SLX4, SMCO3, SORBS3, SPP1, SPRYD3, SRP19, SRPK1, SRPX, SST, STMN3, STXBP4, SUSD2, TAPBPL, TARS1, TBC1D10B, TCN1, THEM4, THOP1, TIPE3, TLK2, TLR5, TMC5, TMED2, TMEM106B, TMEM263, TNS2, TRAFD1, TRAP1, TRAPPC1, TRRAP, TSPAN13, TSPAN6, TSR3, UGT8, VPS35, VSTM2L, WBP2, WFDC2, WHAMM, XPOT, YBX1, ZBTB14, ZNF148, ZNF385B, ZNF800, ZNFX1, ZW10
